Paper: PMC4515078
Gene lists read by software from the paper's tables and supplementary files (Rummagene). Names were converted to human gene symbols, whatever the organism studied; row order is not kept.

Column: jcmm0013-4643.nxml--Unnamed_0
Caption: of KCM for hDFs not to provide this support. In each comparison, out of 54,6**1**  Selected genes up- or down-regulated in human dermal papilla cells (hDPCs). Signal intensities of gene expression in hDPCs were compared with those of human dermal fibroblasts of the same individual, and the fold changes were expressed as log ratio values in the right two columns (P2 and P8). Among the up-regulated 34 genes in Table S1, 11 genes showed a fold change of at least 2 (log ratio), with a decrease of the fold change from P2 to P8 (‘Up-regulated’, upper panel). Among the down-regulated 44 genes in Table S2, 5 genes showed a difference of at most -2 (log ratio) (‘Down-regulated’, lower panel)Up-regulatedMGC5618G0S2TFPI2HNTTGFB2PRG1HLA-CFGF7TNFRSF10BPTX3Down-regulatedTK1SGKDOK5CDC20
Genes (11): CDC20, DOK5, FGF7, G0S2, HLA-C, PTX3, SGK1, TFPI2, TGFB2, TK1, TNFRSF10B
